Source: Rummagene, which extracts columns of genes from supplementary tables. Genes are given as human symbols even where the study used another organism, and not in the table's order.

Genes (10): AMBP, APOA1, APOC3, APOH, FGA, FGB, FGG, RBP4, TF, TTR
Column: GHFBB-15-387.nxml--Gene_Symbol
Caption: respectively. It is worth noting that the gene signature included 11 differentially expressed genes (**Table 2**)  Names of genes and gene identities related to the HCC gene signatureTFAPOC3APOA1RBP4APOHAMBPTTRFGGFGAFGBORMI

Paper: PMC9876762
